Paper: PMC8526623
Source: Rummagene, which extracts columns of genes from supplementary tables. Genes are given as human symbols even where the study used another organism, and not in the table's order.

Column: 41467_2021_26360_MOESM8_ESM.xlsx-SLAM-seq_half_lives-gene_id
Caption: determined mRNA half-lives by performing SLAM-seq [Thiol (SH)-Linked Alkylation for the Metabolic sequencing of RNA]**5**  Supplementary Dataset 5
Genes (652): AARS1, ACADS, ACTG1, ACTL6A, ACTN4, ACVR2B, ADAR, ADSL, AGAP3, AGO1, AHCYL1, AHSA1, AIMP2, ALDOA, ANAPC16, ANP32B, AP1M1, APC, APLP2, ARFGAP1, ARID1A, ARID3A, ARL10, ARMC6, ARPC5L, ASAH1, ASNSD1, ASPSCR1, ATAD2, ATAD3B, ATG4B, ATG4C, ATIC, ATP1B3, ATP5MC1, ATP6V0B, ATP6V1G1, AUTS2, BCAS3, BLOC1S6, BLVRA, BRCA2, BRCC3, BRD8, BRD9, BTD, BUD23, BUD31, C19orf53, C21orf58, C6orf89, C8orf33, CALM1, CALM2, CALU, CAMK1D, CANX, CAP1, CAPRIN1, CAPZA1, CARM1, CASC3, CASP2, CBFB, CCSER2, CCT5, CCT6A, CDC25B, CDC73, CDCA7, CDK16, CDT1, CEBPZOS, CENPB, CENPC, CEP15, CEP78, CES2, CHD4, CIAO1, CIAO2A, CIRBP, CISD1, CLCN3, CLEC11A, CLTA, CMC2, CNDP2, CNOT6, COMMD1, COQ4, COX14, COX7C, CPSF2, CRKL, CRY1, CSDE1, CSE1L, CSK, CTR9, CTTN, CUL3, CWC15, CYCS, CYFIP2, DCAF10, DCAF11, DCAF7, DCPS, DCTN5, DDB1, DDHD2, DDI2, DDX19A, DDX21, DDX3X, DDX56, DESI2, DIAPH1, DKC1, DLGAP4, DMAC2L, DNAAF5, DNAJC3, DNM1L, DPH1, DPYSL5, DR1, DRG1, DRG2, DROSHA, DTNA, DUSP22, DYNLL1, DYNLL2, EEFSEC, EI24, EIF1, EIF2B4, EIF2S1, EIF3D, EIF3I, EIF4A2, EIF4E2, EIF4G1, EIF5, ELP2, EMC10, EMC6, EMC7, ENAH, ENDOV, ENTR1, EPB41L1, EPN1, EXO1, EXOG, EXOSC2, FAABTP, FAHD2A, FAM174C, FAM217B, FAM32A, FBXO22, FKBP4, FLAD1, FOXK2, FXN, G3BP1, GARS1, GATAD1, GATC, GDF11, GFER, GGPS1, GINM1, GLRX5, GMCL1, GMPS, GNA11, GNAI3, GNL2, GNL3L, GOSR1, GPR137, GPS1, GRPEL1, GRWD1, GTPBP1, GTPBP4, GTPBP8, H2AC25, H2BC4, H2BC5, H3C10, H4C3, HACD3, HDLBP, HEATR3, HELLS, HEMK1, HIF1AN, HK1, HMBS, HMGB2, HMGB3, HMGXB4, HNRNPA1, HNRNPAB, HNRNPD, HNRNPH1, HNRNPH3, HNRNPM, HOXC10, HSDL2, HSPA8, IBA57, IDH3A, IFNAR1, IFT57, IFTAP, IGF2BP1, IL17RA, ILF3, IMP4, IMPDH1, INSIG1, IPO5, IPO7, IPO9, IRS4, ISG20L2, JPT2, JUN, JUND, KAT7, KCNC4, KCTD12, KCTD20, KDM2A, KHDRBS1, KIAA0586, KIF14, KIF1C, KIF3B, KIFC2, KLHDC4, KNOP1, KPNA6, KPNB1, LARP1, LARP4, LCMT1, LCOR, LIN28B, LONP2, LRP3, LRRC14, LRRC28, LRRC45, LRSAM1, LUC7L2, LYRM7, MANF, MAP1LC3B, MAP4K4, MAPK1IP1L, MAPKAPK2, MARCHF6, MATR3, MAU2, MAVS, MCM4, MCM5, MCM8, MDM4, MEAF6, MED28, MED29, METAP2, METTL8, MFN2, MGA, MIEF1, MIEN1, MIMS2, MITD1, MKI67, MLEC, MMACHC, MND1, MON1B, MPI, MRFAP1L1, MRGBP, MRPL12, MRPL41, MRPL42, MRPL9, MRPS12, MRPS21, MRPS26, MRPS9, MRRF, MRTO4, MSH6, MTDH, MTHFD2, MTMR9, MYO6, MZT2B, NAB1, NABP2, NACA, NASP, NAV1, NAXE, NBEAL1, NCDN, NCKAP1, NCLN, NDUFAF8, NDUFB10, NDUFS2, NDUFV3, NECTIN3, NEFM, NELFB, NENF, NFATC2IP, NFATC3, NFATC4, NFE2L1, NFKBIB, NKIRAS2, NOLC1, NOM1, NOP56, NOPCHAP1, NPC1, NPEPPS, NSD2, NSMCE4A, NTMT1, NUBPL, NUCKS1, NUCLEOLIN, NUDC, NUDT16L1, ODR4, ORC6, OVCA2, OXA1L, P4HB, PA2G4, PABPC3, PABPC4, PAQR5, PARP1, PAXIP1, PBX1, PCBP2, PCDH7, PCSK7, PCTP, PCYOX1, PDCD4, PDCD6, PDCD6IP, PDLIM5, PDXP, PEA15, PES1, PEX26, PFKL, PHACTR4, PHF14, PHGDH, PHKG2, PIH1D1, PITHD1, PKIG, PLPBP, PMAIP1, PMPCA, PNN, POGZ, POLK, POLR1B, POLR1G, POU2F1, PPIP5K2, PPP1CB, PPP1R15B, PPP2R2A, PPP2R5D, PPP4R1, PRC1, PRELID3A, PRKAA2, PRKAR1A, PRKD3, PRKRIP1, PRMT2, PRMT2IP, PRP4K, PRPF38A, PRPF4, PRPF6, PRPS1, PRR11, PRR13, PRR14L, PSMA4, PSMC5, PSMD1, PSMD11, PSMD13, PSMD7, PSMD8, PSMF1, PTBP1, PTCD3, PTGFRN, PTP4A2, PTPA, PTPMT1, PTPRM, PTPRU, PUM3, PVR, PYGB, RAB10, RAB11A, RAB11FIP1, RAB31, RAB40C, RAB4A, RAB5IF, RABEP1, RAC1, RAD54L2, RASAL2, RBBP4, RBM42, RBMX, REPIN1, REXO4, RITA1, RNASEH2A, RNF10, RNF167, RNF187, RNF40, RO60, RPAP2, RPGR, RPIA, RPL18, RPL24, RPL28, RPL5, RPL7A, RPL7L1, RPRD2, RPS8, RRAGA, RRBP1, RRP15, RRP1B, RSRC1, RSRP1, RUNDC1, RUSC1, RUVBL1, SAMD11, SAMD5, SAMM50, SARS1, SAT2, SCD, SCRN1, SDF2L1, SDHC, SEC11A, SEM1, SENP2, SENP3, SEPTIN11, SEPTIN5, SERBP1, SF3B3, SF3B5, SFPQ, SFT2D2, SLC16A10, SLC25A3, SLC25A36, SLC2A8, SLC33A2, SLC35A4, SLC35E3, SLC39A14, SLF2, SLITRK5, SLMAP, SNRPA, SNRPD1, SNRPD3, SNX17, SNX2, SNX27, SNX5, SOX4, SPIN1, SPOP, SPTBN1, SRCAP, SRP19, SRP72, SRPK1, SRRM2, SRSF10, SRSF11, SRSF3, SRSF7, STAG2, STAT3, STIP1, STK36, STK4, STON2, STRBP, STRIP1, STX16, SUGT1, SUPT6H, SYAP1, SYNGR2, SYNJ2BP, SYNJ2BP-COX16, TACC1, TACC3, TAF8, TANC2, TATDN2, TBL1X, TBL3, TBP, TCEA2, TCERG1, TGFBR1, TGIF2-RAB5IF, THRAP3, THYN1, TIMMDC1, TLE1, TM9SF4, TMED2, TMEM106B, TMEM185B, TMEM254, TMEM259, TMEM38A, TMEM97, TMOD2, TMOD3, TMPO, TMUB2, TNPO1, TPD52L2, TPM4, TPX2, TRAF7, TRAFD1, TRAPPC10, TRAPPC2L, TRIM28, TRIM44, TRIM52, TRIM56, TRIP12, TSPYL1, TSR2, TTC3, TTL, TUBA1C, TUBB4B, TUBB6, TUBGCP4, TUG1, TYMS, UBA52, UBALD2, UBC, UBE2K, UBE2Z, UBFD1, UBN2, UFL1, UNC119B, UNC45A, UPF1, UQCR10, URI1, URM1, USF2, USP11, USP14, USP47, USP9X, VAMP3, VCL, VHL, VPS26B, VPS4A, VRK1, VTA1, VTI1B, WBP11, WNK1, XPOT, YEATS4, YIPF4, YKT6, YWHAH, YWHAZ, ZC3H15, ZDBF2, ZFAND2A, ZFP91, ZKSCAN1, ZMAT2, ZNF205, ZNF207, ZNF275, ZNF358, ZNF37A, ZNF397, ZNF451, ZNF587, ZNF589, ZNF593, ZNF621, ZNF655, ZNF714, ZNF791, ZNHIT6, ZRANB1, ZYG11B, ZYX, ZZZ3
